Paper: PMC8750065
Gene lists read by software from the paper's tables and supplementary files (Rummagene). Names were converted to human gene symbols, whatever the organism studied; row order is not kept.

Column: cancers-14-00262.nxml--SwissTarget_Prediction
Caption: as an independent tool to further validate the predicted potential target genes of SJ10 (**Table 1**)  Prediction of Biological Activity Spectra (PASS) and Swiss target genes and classes of the SJ10 compoundTarget GeneAKT1MAPK8TTKPIM2CDK9SLC6A3EGFRCDK2MAPK7MAPK9CCNA2 CDK2CCND1 CDK4CDK1 CCNB1CDK2 CCNA1 CCNA2MAPK1MAPK3
Genes (12): AKT1, CDK2, CDK9, EGFR, MAPK1, MAPK3, MAPK7, MAPK8, MAPK9, PIM2, SLC6A3, TTK
